Paper: PMC10927551
Gene lists read by software from the paper's tables and supplementary files (Rummagene). Names were converted to human gene symbols, whatever the organism studied; row order is not kept.

Column: 41559_2023_2299_MOESM4_ESM.xlsx-Supplementary_Table_36-Unnamed_1
Genes (9): ADCY1 ADCY2 ADCY3 ADCY4 ADCY5 ADCY6 ADCY7 ADCY8 ADCY9

Column: 41559_2023_2299_MOESM4_ESM.xlsx-Supplementary_Table_48-Unnamed_2; 41559_2023_2299_MOESM4_ESM.xlsx-Supplementary_Table_49-Unnamed_2
Genes (10): ADCY1 ADCY2 ADCY3 ADCY4 ADCY5 ADCY6 ADCY7 ADCY8 ADCY9 ASAH1

Column: 41559_2023_2299_MOESM4_ESM.xlsx-Supplementary_Table_50-Unnamed_2
Genes (7): ADCY1 ADCY2 ADCY4 ADCY5 ADCY6 ADCY7 ASAH1
